Paper: PMC12462640
Gene lists read by software from the paper's tables and supplementary files (Rummagene). Names were converted to human gene symbols, whatever the organism studied; row order is not kept.

Column: v1.xml-Table_2-Plasma_levels
Genes (5): APOA1 APOA2 APOB APOC3 APOE
